Paper: PMC4210505
Source: Rummagene, which extracts columns of genes from supplementary tables. Genes are given as human symbols even where the study used another organism, and not in the table's order.

Column: 12864_2014_Article_6603.nxml--Symbol
Caption: the Affymetrix GeneChip Porcine Genome Array in this study as it provides coverage of **2**  Genes exhibiting 1.6-fold or greater change of expression in CPB versus Sham animalsSTARD10LOC100625243ACOX3SLC16A3F5CKMT2ALDH4A1LOC100525039LOC100736878TUBA4ALOC100620791CDALOC100621324LOC100513653ACO1MIR186COL3A1LOC100525593CLUPECAM1LOC100622481LOC100513240LOC100523311LOC100152637CD53LOC100520933LOC100624138LOC100511051SELLKDELR3LOC100152827LOC100511723RPS15HUS1FCGR3BFBXO32LOC100525762TLR2CSDE1MMP7LOC100739731FCGR2BCPELOC100049692GSTA2
Genes (25): STARD10, TLR2, FBXO32, CKMT2, SLC16A3, RPS15, CLU, FCGR2B, SELL, CPE, TUBA4A, PECAM1, CD53, FCGR3B, ACO1, HUS1, ACOX3, F5, KDELR3, MMP7, CSDE1, COL3A1, CDA, ALDH4A1, GSTA2
